Paper: PMC3276551
Source: Rummagene, which extracts columns of genes from supplementary tables. Genes are given as human symbols even where the study used another organism, and not in the table's order.

Column: pgen.1002510.s024.xls-Supplementary_Table_2-Table_S3_PDZ_domain-ligand_interactions_in_PDZNet
Caption: proteins and 596 partners with 1,212 interactions (Figure 4A), which can be accessed in **Table S3**  PDZ domain-ligand interactions in PDZNet.(XLS)  Click here for additional data file
Genes (58): MPDZ, APBA2, SNTG2, MPP2, MPP4, MAGI3, CYTIP, GIPC1, IL16, RHPN1, SNTA1, PARD3B, LIN7B, APBA1, SCRIB, PARD3, SNTB1, DVL3, DLG5, DVL1, SNTG1, SNTB2, TJP3, PDZD2, PICK1, TIAM1, CPSF4, PATJ, LNX2, MPP3, MPP7, LNX1, GIPC3, RGS3, LIMK2, TJP2, GOPC, WHRN, GRIP1, APBA3, PARD6B, RADIL, LIMK1, PALS1, MAGI2, GIPC2, DVL2, LIN7C, TIAM2, RIMS1, NOS1, USH1C, LDB3, LRRC7, RGS12, GRIP2, TAMALIN, LIN7A

Column: pgen.1002510.s024.xls-Supplementary_Table_2-Unnamed_3
Caption: proteins and 596 partners with 1,212 interactions (Figure 4A), which can be accessed in **Table S3**  PDZ domain-ligand interactions in PDZNet.(XLS)  Click here for additional data file
Genes (339): TJP2, PKP4, EEF1A1, HTT, ADRB2, DAAM1, MAPK8IP1, TANC1, POLI, NT5C3A, SUPT5H, SSR2, JAM2, ADGRB2, MYOZ3, LRP2, TRAF2, PROCR, HNRNPC, GRIK2, SIAH1, CXCR2, NECTIN4, CADM1, EFNB3, CRIPT, AKAP5, GGA2, ACTN1, CD6, ERC2, CLCN3, RAF1, GRM6, CFTR, ZFPM1, PRPF3, TIFA, CD2AP, CD44, ARF1, RGS1, LRFN2, P2RY1, PKN2, MYOZ1, DHX16, DMD, DRD3, DLL1, GPHN, EPS8, SGK3, RAI1, PAK5, KCNJ2, AMOT, MED19, MRE11, CEP72, GRIA3, GRM3, FLNA, DDX17, SVIL, TP53, TRPC4, SMAD2, PLCB1, NDOR1, KCNJ14, TCEA1, LNX1, KCNA4, EFNB1, NEK6, DISC1, KCND2, GRIA4, CLDN1, CCS, PNMA1, CSK, GBP2, ANXA6, RAB26, SF3B3, MAPK8IP2, TJP3, DDX24, NFKBIA, JUN, GFI1B, NLGN2, MARK2, CSPG4, PPP2R1A, CCDC88C, MYOZ2, KCNA1, RGS19, PTEN, SCRIB, TGFA, ACTN2, AP2M1, ASIC1, RPS4X, EFNB2, CDK9, INSC, QKI, AIMP2, FZD3, GRID2, MPP7, ELOA2, KIF17, GPAA1, TRPC5, LRRC1, PARD3B, PLCB3, CD4, RTKN, PALS1, PBK, DGKZ, GRIP2, CUTC, RLIM, USH1G, HTRA1, LRFN1, ADRB1, OCLN, NLGN1, GRM2, MTG1, MPDZ, GRIK1, AQP4, SGK1, FZD2, TBR1, LITAF, CCNB1, BCR, SACS, RAC1, GRID1, MAP1B, NECTIN2, CAPZB, NECTIN3, GFAP, AFF1, MYO7A, POLR1G, ECT2, GEM, ACTN4, SLC17A1, NOS2, PTBP1, LRP4, ABCB8, SDC1, APEX1, SFPQ, MYO6, SMAD7, LNX2, KIT, NRCAM, ZHX1, SCN4A, NPHS1, EPHB3, STX1A, TRAF6, LIN7B, PARD6B, ATP7A, GUCY2C, EXOC7, GRIP1, TIAM1, PSMF1, NADK, EXOC4, TRPV5, RBP1, RGS12, PTH1R, FZD1, GRIA2, GRK6, PODXL, GRIA1, APBA1, WWTR1, LRRC7, PTPRG, PAX6, NF1, KCND1, NKD1, ATRX, NECTIN1, KCNA5, NOC2L, ERBB4, SCN5A, CXXC4, EFEMP2, CCNH, YAP1, DTNA, SDC3, FZD7, TPM2, SDC4, APC, AGK, U2AF1, CD81, MCM2, IL5RA, NAGK, BEND7, STIL, NUMBL, PAG1, NONO, NUMB, OPRK1, YBX3, ADGRB1, HDHD2, MYO15A, CSNK2B, ASIC2, JAM3, MARK4, WNT3A, KIF1B, GRM1, ABCA1, LDOC1, WAS, NLGN3, MCM7, ESR1, NPY4R, ACTB, LRP1, TAMALIN, SSH3, KCND3, NME2, SMAD4, IL16, DDX18, FZD8, F11R, TRIP6, ADGRL2, SDC2, CPSF3, P2RY2, GRM5, CDK2, PRLHR, LPAR1, NPY2R, PPP1R3A, PATJ, RAB37, TPBG, ZBTB5, DIDO1, JAG1, PRR13, SAT1, ATXN3, RLBP1, MAPT, KCNA2, GRB2, KCNJ12, SRY, SOCS3, PARD3, PICK1, PPM1A, SCN2A, GCC1, POLR2B, SNF8, ATN1, SNTA1, MTFR1, PCF11, RGS3, KCNA3, FZD5, CDC42, GIT1, NOS1, EPHB6, ARF3, PLCB2, IGF1R, ADGRL1, NRP1, PTPRB, EPHA7, ERBB2, TYRP1, CDC27, GRM7, CLCN5, BRD7, IGSF5, FZD4, DRD2, RNF5, USH1C, SRC, FOS, DVL3, NCOA3, LEPR, KRT8, U2AF2, PLK1, LPAR2, CTBP1

Column: pgen.1002510.s029.xls-Sheet1-Table_S8_A_morbid_map_of_PDZNet_components_with_the_classification_of_genetic_diseases
Caption: morbid map of PDZNet components with the classification of genetic diseases is provided in **Table S8**  A morbid map of PDZNet components with the classification of genetic diseases.(XLS)  Click here for additional data file
Genes (70): CFTR, USH1C, DLG5, SCN5A, MYO7A, ERBB2, DISC1, PLEC, KCNA1, PKHD1, LEPR, ESR1, LITAF, PKD2, TPM2, IGF1R, PTH1R, PRPF3, NECTIN1, CD2AP, NOS1, MAPT, APC, RLBP1, ATP7A, SCN4A, SAT1, KCNJ12, SCN2A, NF1, DMD, SACS, ABCA1, FHL3, ADRB1, CLDN1, DLG3, NPHS1, ACTN4, KRT8, ATN1, KIF1B, ADRB2, TYRP1, NT5C3A, WAS, NFKBIA, USH1G, KIT, EFNB1, ATXN3, FZD4, NLGN3, DRD2, PTEN, NOS2, HTT, ERCC3, WHRN, MAPK8IP1, MYO15A, MRE11, BCR, FLNA, KCNJ2, SRC, TJP2, DTNA, JAG1, SRY

Column: pgen.1002510.s025.xls-Supplementary_Table_3-Table_S4_C-terminal_sequences_of_human_PDZ_ligand_orthologs
Caption: of human PDZ ligands gained their PDZ domain interactions by C-terminal mutations during evolution (**Table S4**)  C-terminal sequences of human PDZ ligand orthologs.(XLS)  Click here for additional data file
Genes (125): EFNB2, ERBB4, PBK, BEND7, HTRA1, CD2AP, ESR1, U2AF1, PTEN, TGFA, LRP2, MYO15A, ATP7A, GRM1, CDC27, POLR2B, NOS2, SSR2, RGS1, GPHN, NFKBIA, GRIK2, ZBTB5, CCNB1, FZD8, LRFN1, NPY2R, NADK, PLCB1, PRLHR, FLNA, APC, SACS, TPBG, DGKZ, FZD1, KRT8, ADRB1, ACTN2, PKN2, CDK9, SSH3, LRP4, SCN2A, DAAM1, NPHS1, GRIA3, GPAA1, CTBP1, HTT, MCM2, U2AF2, KCNJ12, ERC2, TRAF6, NDOR1, PSMF1, PTH1R, EXOC4, CCDC88C, NOS1AP, JAM3, DMD, GRM3, DLL1, KIF17, KCNA1, CXCR2, AMOT, PLCB3, ERBB2, PTPRG, GRIK1, SAT1, PCF11, AQP4, NRCAM, GRIA1, RAC1, SGK1, SDC1, ASIC1, NCOA3, OPRK1, CLCN3, ADRB2, MCM7, F11R, TRPC4, KCND2, IGF1R, KCNA2, SUPT5H, ASIC2, NAGK, STX1A, GRID2, FZD3, SIAH1, GRIA2, QKI, SCN4A, ABCA1, ARF1, SNF8, PNMA1, ADGRL1, WWTR1, KIF1B, GRB2, SGK3, PRPF3, P2RY2, CSK, NT5C3A, LPAR1, INSC, BCR, PAG1, EXOC7, YAP1, SF3B3, KIT, KCNA4, PPP2R1A

Column: pgen.1002510.s026.xls-master-ensg
Caption: during evolution (Table S4; experimental evidence of human PDZ domain-ligand interactions are provided in **Table S5**)  Experimental evidence of human PDZ domain-ligand interactions that emerged via sequence mutations. ‘−’ indicates the absence of an ortholog(XLS)  Click here for additional data file
Genes (31): DLG4, PICK1, GOPC, PTPN13, PTPN4, RGS12, PTPN3, TJP1, PATJ, SNTG2, LIN7A, SNTG1, ARHGEF12, SNTA1, NHERF1, AFDN, DLG1, GIPC1, DLG3, DLG2, NHERF2, SHANK1, USH1C, MPP1, SNTB2, SHANK2, PALS1, LIN7B, TAX1BP3, CASK, LIN7C

Column: pgen.1002510.s026.xls-master-ensg_1
Genes (73): PLEKHA1, ADRB2, ERBB4, DGKZ, ERBB2, SDC1, TYRP1, GJC1, ITGA5, PPFIA2, SCN5A, F11R, PLXNB2, GRID2, IGF1R, HTR2C, DLGAP2, EPHB6, ADAM17, GDA, GUCY2C, TJP3, USH1C, ITGA6, CNTNAP2, P2RY1, FAS, SLC26A3, MAPK12, SLC6A12, NGFR, NECTIN2, PDGFRB, GRIN2A, SDC4, ATP2B2, RGS12, TPBG, CTNND2, PLCB3, GRK6, TGFBR3, ABCA1, SGK1, TRIP6, CLDN1, PKN2, SCN4A, RAPGEF2, ARVCF, KIT, EPHB3, EFNB1, ADRB1, GLS2, YAP1, SLC6A2, KCNJ4, SLC6A3, CNTNAP4, SDC3, GYPC, GJA1, SRY, SDC2, TBC1D10A, DLGAP1, OPRK1, NECTIN1, CFTR, CRIPT, EPHA7, ATP2B4

Column: pgen.1002510.s026.xls-uniprot_ensg-To
Genes (102): ABCA1, PTPN4, PLCB3, GRID2, GJA1, EPHA7, NHERF2, DLG4, SRY, SDC3, KCNJ4, USH1C, TJP3, LIN7A, TYRP1, DGKZ, SCN5A, CRIPT, ATP2B4, EPHB3, GRIN2A, TJP1, P2RY1, GLS2, PATJ, CTNND2, GYPC, DLG3, F11R, FAS, PDGFRB, DLG1, GIPC1, PLEKHA1, SHANK1, SNTG2, SLC6A2, LIN7C, KIT, CFTR, GDA, SNTA1, GJC1, SNTG1, EPHB6, ARHGEF12, ADRB2, PKN2, SNTB2, YAP1, TAX1BP3, RAPGEF2, ARVCF, TRIP6, PPFIA2, EFNB1, SHANK2, ITGA5, DLGAP2, NGFR, RGS12, CLDN1, ATP2B2, TBC1D10A, GUCY2C, SDC4, LIN7B, OPRK1, SLC6A12, TGFBR3, AFDN, SLC26A3, SLC6A3, SDC2, NHERF1, GOPC, CNTNAP4, DLGAP1, MAPK12, NECTIN1, ADRB1, PALS1, SCN4A, PTPN3, GRK6, MPP1, PICK1, ERBB2, CNTNAP2, ADAM17, NECTIN2, ERBB4, SGK1, DLG2, CASK, PTPN13, ITGA6, IGF1R, TPBG, PLXNB2, HTR2C, SDC1

Column: pgen.1002510.s026.xls-STable5-Unnamed_2
Genes (15): PKN2, ERBB2, ABCA1, ERBB4, YAP1, ADRB2, ADRB1, TPBG, SGK1, F11R, DGKZ, GRID2, SDC1, SCN4A, PLCB3
